Paper: PMC2830294
Source: Rummagene, which extracts columns of genes from supplementary tables. Genes are given as human symbols even where the study used another organism, and not in the table's order.

Column: v1.xml-Table_1-Unnamed_0
Genes (9): CD19, CD4, CD40, CD40LG, CD80, CD86, CD8A, FAS, SELL
